Paper: PMC1995609
Source: Rummagene, which extracts columns of genes from supplementary tables. Genes are given as human symbols even where the study used another organism, and not in the table's order.

Column: 1471-2350-8-S1-S6.nxml--Unnamed_5
Caption: genetic factors related to prostate and breast cancer. We examined overlap between the top **5**  Prostate Cancer SNP Associations Common to Both CGEMS Top 500 Ranked SNPs and FHS 100K SNPsNearest GeneTCF4RUNX1PRKCB1SDK1PTPRTCDH13ERBB4ZFAT1NUDT12ADCY2DGKBCTNNA2CDH12CLDN11FARP1GNA12WWOX
Genes (24): ABCC4 CNTNAP2 COL1A1 CTDSPL DST FBN1 GRIK1 GRIN3A HAPLN1 HS6ST3 KIF18A NLGN1 NPHS2 NTPCR OPRD1 PKHD1 PPP2R2B RBFOX1 RYR2 SAMSN1 SLC9C2 SLCO4C1 WDR33 XRCC4

Column: 1471-2350-8-S1-S6.nxml--Unnamed_10
Genes (17): ADCY2 CDH12 CDH13 CLDN11 CTNNA2 DGKB ERBB4 FARP1 GNA12 NUDT12 PRKCB PTPRT RUNX1 SDK1 TCF4 WWOX ZFAT
